Paper: PMC3246087
Gene lists read by software from the paper's tables and supplementary files (Rummagene). Names were converted to human gene symbols, whatever the organism studied; row order is not kept.

Column: v1.xml-Table_1-Unnamed_1; v1.xml-Table_2-Protein; v1.xml-Table_3-Protein; v1.xml-Table_4-Protein; v1.xml-Table_5-Unnamed_1; and 3 more
Genes (15): CCL5, CCL2, IL6, MMP9, VEGFA, TNFRSF1B, MPO, ICAM1, IL6R, CCL13, CRP, TNFRSF1A, ICAM3, CXCL11, IGFBP1
